Paper: PMC12585165
Source: Rummagene, which extracts columns of genes from supplementary tables. Genes are given as human symbols even where the study used another organism, and not in the table's order.

Column: db250204_supp.pdf-0-Target
Genes (5): ENO1, UBC, PGK1, EGLN1, SLC2A1
